Source: Rummagene, which extracts columns of genes from supplementary tables. Genes are given as human symbols even where the study used another organism, and not in the table's order.

Genes (5): ALDH1A1, HYAL1, NES, NTM, S100P
Column: v1.xml-Table_2-Gene_Name; v1.xml-Table_3-Gene_name

Paper: PMC4461502
